Source: Rummagene, which extracts columns of genes from supplementary tables. Genes are given as human symbols even where the study used another organism, and not in the table's order.

Genes (32): AFF4 ARIH2 BARD1 BRCA1 CNOT4 DZIP3 MEX3A MEX3B MEX3C MEX3D MID1 MKRN1 MKRN2 MKRN3 NFX1 PHRF1 PRPF19 RBBP6 RC3H1 RC3H2 RNF113A RNF113B RNF17 SCAF11 TRIM21 TRIM25 TRIM40 TRIM56 TRIM71 UNK UNKL ZNF598
Column: biology-10-00415.nxml--Gene_Symbol
Caption: binding and E3 ligase function provided through MEX3 protein KH domains and RING domains (**Table 2**)  Ubiquitination targets of MEX3 paralogsRIG-ISnurportin-1SUZ12RUNX3PTENCNOT7

Genes (5): CNOT7 PTEN RIGI RUNX3 SUZ12
Column: biology-10-00415.nxml--Target_Protein
Caption: binding and E3 ligase function provided through MEX3 protein KH domains and RING domains (**Table 2**)  Ubiquitination targets of MEX3 paralogsRIG-ISnurportin-1SUZ12RUNX3PTENCNOT7

Paper: PMC8151450
